Paper: PMC6315025
Source: Rummagene, which extracts columns of genes from supplementary tables. Genes are given as human symbols even where the study used another organism, and not in the table's order.

Column: 41419_2018_1259_MOESM2_ESM.xlsx-ratio_data-Gene_Symbol
Caption: Ramos640 cells. Fluorescence analysis revealed that the phosphorylation levels of 35 proteins were up- (3**1**)  Supplementary Data 1
Genes (90): KDR, SRC, BCL2L1, CASP3, PDPK1, PTEN, ITGB3, NFKBIA, MTOR, FOXO1, TYK2, REL, ELK1, HSP90AB1, MDM2, IGF1R, H2AX, STAT6, MAP2K3, BAD, ESR1, PDGFRB, KIT, CHEK2, CTNNB1, PRKAA1, EIF4EBP1, YWHAZ, PTPN11, PIK3R1, RB1, RAF1, TP53, BCL2, PTK2B, CDC25A, JUN, EEF2K, JAK1, FGFR1, PTK2, CHEK1, MYC, HSF1, RPS6KA5, CDK1, KRT18, MAPK15, MET, CREB1, MAPK14, MAPT, RELA, STAT1, MAP2K2, CDKN1A, AKT1, AKT2, CAV1, EIF2S1, EGFR, STAT5A, CRK, NFKBIE, EIF4E, CHUK, NFKB1, CASP9, MAPK6, GSK3B, CDC25C, ICAM1, STAT4, GSK3A, CDK2, NTRK2, CAMK2A, RAC1, HDAC8, RPS6KB1, MAP2K1, JUNB, HSPB1, JUND, JAK2, STAT3, SHC1, CDKN1B, ERBB2, BRCA1

Column: 41419_2018_1259_MOESM2_ESM.xlsx-FC_1_4-GeneSymbol
Caption: Ramos640 cells. Fluorescence analysis revealed that the phosphorylation levels of 35 proteins were up- (3**1**)  Supplementary Data 1
Genes (27): ITGB3, TP53, HDAC8, CDKN1A, JAK2, MAPK14, PTEN, CDKN1B, STAT5A, CDC25A, PTK2, STAT3, ERBB2, JUN, BCL2, IGF1R, CASP9, MYC, CASP3, BAD, BRCA1, CHUK, BCL2L1, PDPK1, AKT2, FOXO1, CREB1

Column: 41419_2018_1259_MOESM2_ESM.xlsx-FC_1_5-GeneSymbol
Caption: Ramos640 cells. Fluorescence analysis revealed that the phosphorylation levels of 35 proteins were up- (3**1**)  Supplementary Data 1
Genes (17): PTK2, CREB1, BCL2L1, CDKN1B, PTEN, PDPK1, CHUK, CASP3, CASP9, TP53, BAD, CDKN1A, AKT2, JUN, MYC, BCL2, ITGB3

Column: 41419_2018_1259_MOESM3_ESM.xlsx-GSEA_anti-apoptotic_pathway-PROBE
Caption: profile phosphorylation. Using RNA-seq assay, we further found that the expression of genes in TNFs/NF-κB/Bcl-**2**  Supplementary Data 2
Genes (50): NGFR, IKBKG, TNFRSF4, TNFRSF1B, CHUK, TNFRSF12A, NFKBIA, NFKB1, IRAK1, TNFRSF1A, BIRC5, TRAF6, TNF, SQSTM1, TNFRSF17, TNFRSF11A, NGF, TNFSF11, TRAF2, IKBKB, TRAF5, BCL2, TNFSF8, CD40, BCL2A1, TNFSF15, NFKBIE, BIRC3, RELA, TRAF3, TNFRSF13B, RELB, NFKBIB, REL, NFKB2, PRKCZ, BIRC2, TNFSF13, IRAK2, RIPK1, TNFSF13B, TRADD, XIAP, TNFSF12, TNFRSF25, BCL2L1, CD40LG, TNFSF4, MAP3K14, TNFRSF8

Column: 41419_2018_1259_MOESM3_ESM.xlsx-GSEA_p53_pathway-PROBE
Caption: profile phosphorylation. Using RNA-seq assay, we further found that the expression of genes in TNFs/NF-κB/Bcl-**2**  Supplementary Data 2
Genes (127): AKT1, BCL2, AKT2, PRKAA1, ICAM1, XRCC5, CDKN1A, ATG4C, SERPINB5, ISG15, POLK, CDK2, UVRAG, CCND1, CCND3, AKT1S1, CYCS, IRF5, USP2, TLR6, VAMP4, GPX1, CHEK2, TSC2, PCNA, PRKAB2, TLR7, DDIT4, GLS2, TLR10, CCNB1, THBS1, PML, SIVA1, TLR5, CDK1, BAK1, PERP, SESN1, TP53, ULBP1, TPP1, ULK2, KRAS, TSC1, VMP1, PIK3R3, TLR9, ULBP2, CCNB2, CTSD, DRAM1, SCO1, FANCC, BBC3, CHEK1, FAS, BCL2L1, ERCC5, TLR2, MSH2, STK11, PTEN, RHEB, ATM, GADD45A, CCND2, FOXO3, SFN, GAMT, RPRM, TREX1, UBE2D4, DDB2, BAX, UBE2D1, CCNE1, NCF2, TLR1, CCL2, ULK1, TLR3, UBE2D3, ADORA2B, ATG7, BTG2, BAD, MGMT, ATG4A, BID, RPTOR, SESN2, PRKAG2, PMAIP1, ATG10, DEPTOR, ALDH4A1, SERPINE1, MLST8, CX3CL1, IRF9, MLH1, ATR, TP53INP1, LPIN1, APAF1, RCHY1, CCNE2, TP53AIP1, MTOR, TLR8, TP53I3, AKT3, PRKAA2, LAPTM4A, PRKAB1, ATG2B, HUWE1, CDKN2A, PTP4A3, CDK4, MDM2, XPC, UBE2D2, TLR4, UBB, RRM2B
